Paper: PMC2792482
Source: Rummagene, which extracts columns of genes from supplementary tables. Genes are given as human symbols even where the study used another organism, and not in the table's order.

Column: IJPhS-70-135.nxml--Gene
Caption: of LXRα and LXRβ in certain regulatory pathways. The major LXRs are enlisted in **Table 1**  LXR TARGET GENESABCA1SREBP-1cCYP7A1CETPPLTPLXRαABCG1ABCG5/ABCG8
Genes (5): ABCA1, CYP7A1, CETP, PLTP, ABCG1
